Paper: PMC4394131
Source: Rummagene, which extracts columns of genes from supplementary tables. Genes are given as human symbols even where the study used another organism, and not in the table's order.

Column: oncoscience-02-0252-s001.xlsx-3127_0_supp_58739_n9jdvf-ABCA2
Caption: at least two of these databases, resulting in 1618 predicted targets for the microRNAs (**Supplementary list S1**)
Genes (1609): ABCD2, ABHD17C, ABHD2, ABHD4, ABI1, ABI2, ABLIM1, ACADSB, ACBD5, ACOX1, ACTC1, ACTN1, ACTR1A, ACVR2A, ACVR2B, ADAM12, ADAM9, ADAMTS1, ADAMTS3, ADAMTS5, ADAMTSL1, ADD3, ADGRB1, ADGRB3, ADGRL2, ADGRL3, ADIPOR2, ADM, ADSS2, AFF1, AFF2, AGO4, AGPAT1, AHCYL1, AHR, AJAP1, AKAP1, AKAP6, AKAP7, AKT3, ALCAM, ALG9, ALPK3, AMER2, AMOTL1, AMOTL2, ANGPT1, ANKRD13B, ANKRD17, ANKRD29, ANKRD46, ANLN, ANP32B, ANTXR2, ANXA2, AP1S3, AP2B1, AP2M1, AP3M1, APBA2, APBB2, API5, APPL1, APPL2, AREL1, ARF1, ARFGEF1, ARFGEF3, ARFIP2, ARHGAP12, ARHGAP18, ARHGAP20, ARHGAP21, ARHGAP24, ARHGAP28, ARHGAP29, ARHGEF17, ARHGEF6, ARHGEF7, ARHGEF9, ARID2, ARID4A, ARK2C, ARL1, ARL2, ARL3, ARL4A, ARL4C, ARMCX2, ARNT2, ARSJ, ARVCF, ASPN, ATG2B, ATG9A, ATOH8, ATP10B, ATP13A3, ATP1A1, ATP1B2, ATP2B1, ATP2B2, ATP6AP2, ATP6V1A, ATP8A1, ATRNL1, ATRX, ATXN10, AUH, B3GALNT2, B3GALT2, B3GNT5, B4GALT3, BABAM2, BACE2, BAG4, BASP1, BCAP29, BCAT1, BCL2L1, BCL2L11, BCL2L12, BCL2L13, BCL2L2, BCL3, BCL6, BCL7A, BCL9L, BCOR, BCORL1, BCR, BDNF, BEST1, BET1, BEX3, BICD2, BMAL1, BMF, BMI1, BMP1, BMP2, BMPR1A, BNC2, BNIP2, BORCS6, BRD3, BRMS1L, BRSK2, BRWD3, BTF3L4, BTG1, BTG3, BTRC, C11orf24, C1QL1, C1QL2, C1QTNF3, C1QTNF6, C5orf15, C6orf136, CA5B, CABLES1, CACNA1E, CACNG4, CADM2, CALD1, CALN1, CALU, CAMK1D, CAMK2D, CAMTA1, CAPRIN2, CARD10, CARD19, CASC3, CASP3, CASP7, CAST, CAV1, CAV2, CBL, CBLB, CBLN2, CBLN3, CBLN4, CBX1, CBX4, CCDC120, CCDC136, CCDC178, CCDC28A, CCDC28B, CCL3, CCN1, CCN4, CCND1, CCND3, CCNG2, CCNH, CCNI, CCNJ, CCNQ, CCT3, CD109, CD164, CD48, CDC25B, CDC34, CDC40, CDC42EP2, CDH24, CDIP1, CDK5, CDK5R1, CDK6, CDKN1A, CDKN1B, CDKN1C, CDON, CDS1, CDS2, CDYL, CECR2, CELSR1, CELSR2, CELSR3, CEMIP, CEMIP2, CEP57, CFDP1, CFL1, CFL2, CGNL1, CHCHD7, CHD4, CHD6, CHD7, CHI3L1, CHL1, CHMP4A, CHUK, CITED2, CKAP2, CLASP2, CLDN1, CLDND1, CLEC2B, CLIC4, CLIP1, CLIP3, CLK2, CNBP, CNGA3, CNIH1, CNIH2, CNNM2, CNNM3, CNOT7, CNOT8, CNTFR, CNTN1, CNTN3, COBLL1, COL12A1, COL16A1, COL1A1, COL1A2, COL21A1, COL22A1, COL4A4, COL5A1, COL5A2, COL5A3, COL6A3, COLEC12, COLGALT2, COMMD2, COPS7B, CORO1C, CORO7, COX7A2L, CPD, CPEB2, CPEB3, CPNE8, CPS1, CPSF6, CRACD, CREB3L2, CRISPLD1, CRMP1, CROT, CRY2, CS, CSDC2, CSF1R, CSMD3, CSNK1G2, CTCF, CTHRC1, CTNNBIP1, CTNND2, CTSA, CTSB, CTSC, CUL2, CWF19L1, CXCL11, CXCL14, CXCL5, CXCL8, CYCS, CYP1B1, CYP21A2, CYP39A1, DAAM1, DAAM2, DAB2IP, DACT3, DAGLA, DBN1, DBT, DCBLD2, DCC, DCN, DCX, DDHD1, DDIT4, DDX17, DDX19B, DEDD, DEDD2, DET1, DGCR2, DGKI, DHTKD1, DHX57, DIP2A, DIP2B, DIP2C, DIS3, DLC1, DLG5, DLGAP1, DLL1, DLST, DMRT2, DNAJA2, DNAJA4, DNAJB12, DNAJB5, DNAJC12, DNAJC6, DNM3, DOCK10, DOK4, DPF2, DPP10, DPP4, DPY19L1, DPYD, DPYSL4, DSCAM, DSCAML1, DSE, DTD1, DTD2, DTWD2, DUSP10, DUSP6, DUSP8, DUSP9, DVL2, DYNC1LI2, DYNC2LI1, DYNLT3, DYNLT5, DYRK4, E2F7, E2F8, EDC3, EDNRA, EDNRB, EDRF1, EEA1, EED, EEF2, EFEMP1, EFNA3, EFNB1, EFNB2, EHD1, EHD4, EHMT2, EID1, EIF3A, EIF4A2, EIF4B, EIF4EBP2, EIF5B, ELAVL1, ELAVL2, ELAVL3, ELAVL4, ELK3, ELMO1, ELMOD1, ELMOD2, EML4, EMP1, EMSY, EN1, EN2, ENAH, ENTPD7, EP300, EPB41, EPB41L4B, EPC1, EPC2, EPHA3, EPHA5, EPHB1, EPHB4, ERBB3, ERCC6, ERICH3, ERRFI1, ESRRA, ETF1, ETS1, ETV1, ETV4, ETV5, EVC2, EVI5L, EXOC4, EYA4, EZH1, F13A1, F2RL2, F3, FAIM2, FAM107B, FAM110B, FAM114A1, FAM120C, FAM234B, FAM3C, FAM43B, FAM8A1, FARP1, FAS, FAXDC2, FBLN5, FBXL16, FBXL20, FBXO21, FBXO31, FBXO33, FCHSD1, FCHSD2, FGD1, FGD6, FGF1, FGF12, FGFR1, FGFR3, FLNC, FLRT3, FMOD, FNDC3B, FNDC5, FOSL1, FOSL2, FOXG1, FOXJ2, FOXN2, FOXN3, FOXO3, FOXO4, FOXP4, FRAT1, FRAT2, FRMD4A, FRS2, FRS3, FRY, FRYL, FSCN1, FSD1, FST, FSTL1, FUCA1, FUT9, FXR2, FYCO1, FYN, FZD6, FZD7, G0S2, GAB1, GAB2, GABRB3, GAL3ST3, GALC, GALNT12, GALNT13, GALNT2, GALNT3, GALNT4, GALNT5, GALNT7, GAN, GAS1, GATA2, GATAD2B, GBF1, GCA, GCH1, GCLC, GCLM, GCNT1, GCNT2, GCNT4, GDA, GDAP1L1, GDF11, GDI1, GFAP, GFPT2, GJC1, GK, GLIS3, GLTP, GLUD1, GLUD2, GLUL, GMFB, GNAI2, GNAO1, GNG12, GNG3, GNS, GOLGA4, GORASP1, GPAM, GPATCH2L, GPC3, GPC4, GPHN, GPM6A, GPM6B, GPNMB, GPR137, GPR137B, GPR137C, GPR158, GPR162, GPR173, GPR85, GPRC5B, GPT2, GPX3, GRB10, GREB1, GRIA2, GRIA4, GRID1, GRIK2, GRIN3A, GRK2, GSE1, GTPBP1, GUCD1, GYG2, GZF1, H1-0, H2AX, H6PD, HAND2, HAPLN1, HAS3, HCN3, HCN4, HDAC4, HDAC5, HDGF, HECTD2, HEG1, HERC2, HES1, HEY2, HIF1AN, HIF3A, HIP1R, HIPK2, HIVEP2, HLCS, HMG20A, HMGA2, HMGB1, HMGB3, HMGCLL1, HNRNPA1, HNRNPR, HOMEZ, HOXA1, HOXA10, HOXA4, HOXA5, HOXB2, HOXB3, HOXD10, HS2ST1, HS3ST1, HS3ST4, HS6ST1, HSPA4L, HSPA5, HYCC1, ID4, IDH2, IDS, IER5, IFI30, IGF1R, IGF2BP2, IGF2BP3, IGFBP3, IGFBP5, IGSF1, IL13RA1, IL1A, IL1R1, IL1RAP, IL20RA, ILF3, INA, INAVA, INHBB, INPP5A, INSR, INTU, IQCB1, IQGAP2, IQSEC1, IRF9, ISLR, ITGA2, ITGA3, ITGA5, ITGB3, ITK, ITPK1, ITPRID2, ITSN1, JADE1, JADE2, JADE3, JAK1, JARID2, JMJD1C, JOSD1, JPT1, JRKL, KATNBL1, KBTBD6, KCNA6, KCNH8, KCNIP2, KCNJ10, KCNJ11, KCNK3, KCNN3, KCNN4, KCTD15, KCTD21, KCTD5, KCTD8, KDELR2, KHDRBS3, KHSRP, KIAA1549, KIF13A, KIF1B, KIF1C, KIF21B, KIF23, KIF26A, KIF2A, KIRREL1, KL, KLF12, KLF13, KLF15, KLF5, KLF8, KLHDC3, KLHDC8B, KLHL24, KLHL25, KLHL42, KLHL8, KMT2A, KSR1, KSR2, L1CAM, L2HGDH, LAMA2, LAMA3, LAMC1, LAMP2, LASP1, LAT, LATS2, LCOR, LDB1, LDB3, LDLR, LDLRAD3, LDLRAD4, LEF1, LEMD3, LEPROTL1, LETMD1, LGALS1, LHFPL3, LHFPL4, LIF, LIFR, LIMCH1, LIMD2, LINGO1, LIPE, LITAF, LMBR1L, LMO1, LMO2, LMOD1, LOXL3, LOXL4, LPL, LPP, LRAT, LRATD1, LRATD2, LRCH2, LRFN1, LRFN5, LRIG1, LRIG3, LRP1B, LRP2, LRP4, LRP6, LRRC1, LRRC20, LRRC4, LRRC57, LRRN1, LRRN3, LRRTM2, LRRTM4, LRTM2, LSM11, LTB, LTBP1, LTBR, LUZP2, LY75, LYPD6, LYSMD2, LYSMD3, LYST, LYVE1, LZTS2, MAB21L1, MACF1, MACROD2, MADD, MAF1, MAG, MAGEL2, MAK, MAMDC2, MAN1C1, MAN2A1, MANEAL, MAP1A, MAP1LC3B, MAP2K3, MAP2K6, MAP3K12, MAP3K14, MAP3K20, MAP3K3, MAP3K5, MAP3K8, MAP4K4, MAP4K5, MAP7D1, MAPK10, MAPK7, MAPK8IP1, MAPRE1, MAPT, MARCKSL1, MASP1, MAT2A, MATCAP2, MATN2, MAZ, MBOAT1, MBOAT2, MCFD2, MCHR1, MDFI, MDFIC, MDGA2, MED12L, MED13L, MED17, MED26, MED6, MEGF10, MEIS1, MEOX2, MET, METTL9, MEX3A, MEX3B, MFAP3L, MFHAS1, MIA2, MIA3, MICAL2, MID1, MID1IP1, MIPOL1, MKNK1, MKRN1, MKX, MLF1, MLLT10, MLLT11, MMP14, MMP24, MN1, MORF4L1, MPP2, MPPED2, MPZ, MRC2, MRPL30, MRPL43, MRPL9, MRPS16, MSN, MSTN, MTA1, MTA2, MTFR1L, MTHFD2, MTMR1, MTMR14, MTMR9, MTSS1, MTURN, MX2, MXD4, MXI1, MYBPC1, MYCBP, MYCL, MYCN, MYH9, MYNN, MYO10, MYO16, MYT1, MYT1L, NANOS1, NAP1L3, NAP1L5, NAPRT, NAV1, NCAM1, NCOA2, NCOA4, NCOR2, NDRG3, NDST2, NDUFS4, NECAP1, NECTIN1, NEDD4, NEGR1, NEK6, NET1, NETO2, NEUROD1, NF2, NFASC, NFIA, NFIB, NFIX, NGFR, NHERF1, NID1, NIPA1, NKIRAS1, NKIRAS2, NKRF, NLGN1, NLGN2, NLGN3, NME4, NMT2, NOG, NONO, NOTCH1, NOVA1, NPAS2, NPAS3, NPEPL1, NPEPPS, NPM1, NPNT, NR2E1, NRBF2, NRN1, NRP1, NRP2, NRSN1, NRXN1, NRXN2, NRXN3, NSD3, NSG2, NT5DC3, NTN4, NTNG1, NTRK2, NUAK2, NUDT11, NUDT4, NXPH1, OGA, OGN, OLFML2A, OMG, ONECUT2, OPCML, OPHN1, OSBP, OSBPL10, OSBPL11, OSBPL3, OSGIN2, OSMR, OTP, OTX1, P2RX7, P4HA2, PAFAH1B1, PAIP1, PAK1, PAK2, PAK5, PALLD, PALM, PALM2AKAP2, PALMD, PAM, PAQR8, PARG, PATJ, PATZ1, PAWR, PBX3, PCBP2, PCBP4, PCDH10, PCDH11Y, PCDH17, PCDH20, PCDH7, PCDHA1, PCDHA3, PCGF2, PCGF6, PCSK1, PCSK2, PCSK6, PDCD4, PDE4A, PDE7B, PDGFA, PDGFRA, PDIA4, PDIA5, PDK4, PDLIM2, PDPN, PDPR, PDSS1, PDZK1IP1, PEA15, PELI1, PELI2, PEX19, PEX5, PFN2, PGAM1, PHC1, PHF21A, PHF21B, PHF23, PHLDA3, PHLDB1, PHLDB2, PHYHIPL, PI15, PI4K2A, PI4K2B, PID1, PIK3CA, PIK3IP1, PIK3R1, PIP4K2C, PIP4P1, PKD2, PKN1, PKNOX2, PLAG1, PLAU, PLCB1, PLEKHA7, PLEKHB2, PLEKHG1, PLK3, PLOD2, PLP1, PLPPR2, PLPPR4, PLXNC1, PMP22, PNPLA2, PNRC1, PODXL, POGK, POLDIP3, POLQ, POLR3D, POPDC1, POU4F1, PPARGC1A, PPCS, PPIC, PPIF, PPIL1, PPM1A, PPM1B, PPM1D, PPM1K, PPME1, PPP1R9B, PPP2CA, PPP2R2A, PPP2R3A, PPP2R5A, PPP2R5C, PPP2R5D, PPP2R5E, PPP3CB, PPP4R3B, PPT2, PRDM1, PRELP, PRKCE, PRKX, PRNP, PROX1, PRPS2, PRR3, PRRT1, PRTG, PSEN2, PSMC6, PSME3, PSRC1, PTBP2, PTCH1, PTEN, PTGER4, PTGFRN, PTGR3, PTHLH, PTP4A2, PTPN13, PTPN3, PTPRB, PTPRG, PTPRT, PTX3, QKI, R3HDM2, RAB10, RAB11FIP2, RAB15, RAB18, RAB24, RAB27A, RAB2B, RAB30, RAB34, RAB3GAP2, RAB3IL1, RAB5B, RAB6B, RABGAP1, RAD21, RAD9B, RAF1, RAG1, RAI14, RANBP17, RANGRF, RAP2A, RAPGEF1, RAPGEF4, RARA, RASD1, RASGEF1B, RASL11B, RASL12, RASSF2, RASSF5, RBBP4, RBBP5, RBM12, RBM12B, RBM14, RBM15, RBM15B, RBM24, RBPJ, RCAN1, RCN1, RCOR1, RDH10, REEP3, REPS1, REPS2, RERE, RET, RETREG2, RETREG3, REXO2, RFTN1, RFTN2, RGMB, RGPD5, RGS14, RGS3, RGS5, RHBDL3, RHOB, RHOBTB3, RHOJ, RICTOR, RND1, RND2, RNF139, RNF144A, RNF150, RNF41, RNF43, RNF5, RNF7, RORB, RPS6KA3, RPS6KA5, RPS6KB1, RPS6KC1, RPUSD4, RRAGD, RRBP1, RSBN1L, RSF1, RTL6, RTN1, RUBCN, RUFY3, RUNDC3A, RUNX1, RUNX1T1, RUNX3, RWDD2A, SAFB, SAFB2, SALL2, SAMD10, SAMD5, SAP130, SAT1, SATB1, SBF2, SBK1, SCAMP2, SCAMP5, SCAPER, SCD, SCD5, SCHIP1, SCMH1, SCN3A, SCN9A, SCRG1, SCRT2, SDC1, SDC2, SDCBP, SDF4, SEC24C, SEC24D, SEC61A2, SEMA3A, SEMA4B, SEMA4G, SEMA6A, SEPHS1, SERPINE1, SESN1, SETD3, SETD5, SETDB1, SEZ6, SFRP4, SGMS1, SGMS2, SGSM2, SH3BP4, SH3BP5L, SH3D19, SH3GL2, SH3GLB1, SH3RF1, SHANK2, SHC1, SHCBP1, SHOC2, SHOX2, SHROOM3, SIAH1, SIN3A, SINHCAF, SIRT1, SIRT4, SIX4, SKAP2, SLAIN1, SLC11A2, SLC12A6, SLC13A3, SLC16A14, SLC16A9, SLC1A4, SLC20A1, SLC22A15, SLC24A3, SLC24A4, SLC25A1, SLC25A18, SLC25A23, SLC25A24, SLC26A2, SLC29A2, SLC2A13, SLC2A14, SLC2A4, SLC33A1, SLC35C1, SLC35E4, SLC39A11, SLC44A2, SLC4A7, SLC5A3, SLC6A1, SLC7A1, SLC8A3, SLC9A1, SLC9A6, SLC9A9, SLCO5A1, SLITRK1, SLITRK2, SLITRK4, SMAD7, SMARCD1, SMOC1, SMPD3, SNAI1, SNN, SNTB2, SNX15, SNX17, SNX21, SNX27, SNX6, SOCS1, SOCS2, SOCS3, SOCS4, SORBS2, SORCS3, SOX1, SOX11, SOX12, SOX2, SOX21, SOX4, SOX6, SPATS2, SPEG, SPIN3, SPIRE1, SPMIP6, SPOCK1, SPOCK2, SPOCK3, SPON1, SPRED1, SPRED2, SPRY1, SPRY4, SPTBN1, SPTBN2, SRGAP3, SRPK2, SSC4D, SSRP1, SSX2IP, ST3GAL5, ST6GALNAC3, ST6GALNAC5, ST8SIA4, STAC, STAG2, STAM, STAT3, STAT5B, STC2, STEAP3, STK17B, STK36, STK38L, STRIP2, STX12, STX5, SUFU, SULF1, SUMO2, SUPT16H, SVEP1, SYN3, SYNE1, SYNJ2BP, SYP, SYPL2, SYT3, SYT6, TACC2, TAF5, TAFA1, TAFA5, TAOK3, TAPT1, TBC1D1, TBC1D10C, TBC1D12, TBC1D15, TBC1D17, TBL1XR1, TBPL1, TBX15, TCAF1, TCAP, TCF12, TCF3, TCF4, TCF7, TCF7L1, TCIM, TDG, TEAD3, TENM2, TENT5A, TENT5B, TFAP4, TFDP2, TFPI, TFRC, TGFBI, TGIF1, THAP12, THBS1, THRA, TIMM10, TIMM17B, TIMP3, TJP2, TLCD3A, TLCD3B, TLE4, TLL1, TM9SF3, TMCC1, TMED7, TMEM100, TMEM106A, TMEM121B, TMEM131L, TMEM132B, TMEM135, TMEM145, TMEM154, TMEM169, TMEM35A, TMEM47, TMEM64, TMEM71, TMEM86A, TMEM97, TMEM9B, TMOD2, TMOD3, TMSB10, TMTC1, TMTC2, TNC, TNFAIP3, TNFAIP6, TNFAIP8, TNFRSF11B, TNFRSF12A, TNFRSF1A, TNFRSF21, TNFSF12, TNK2, TNKS, TNKS2, TNS1, TNS3, TNXB, TOM1L1, TOMM70, TOP2B, TOPORS, TOX, TOX2, TOX3, TP53INP2, TPBG, TPPP3, TRAF4, TRAK1, TRAK2, TRAM1, TRIM13, TRIM36, TRIM8, TRIM9, TRMT5, TRPM7, TSC1, TSG101, TSHZ1, TSHZ3, TSN, TSPAN14, TSPAN4, TSPYL2, TSPYL4, TTC19, TTC7B, TTYH1, TTYH2, TTYH3, TUB, TUBB, TUFT1, TWSG1, TXLNB, TXNIP, UBALD1, UBAP2, UBE2D1, UBE2G1, UBE2L3, UBE2Q2, UBE2R2, UBFD1, UBL3, UBTD1, UNC5A, UNK, USF2, USP3, USP34, USP46, USP53, USP6NL, UST, VAMP3, VAT1, VAV3, VEGFA, VGF, VLDLR, VPS25, VPS26A, VPS39, VPS4A, VXN, WAC, WARS2, WASF1, WBP11, WBP2, WDFY3, WDR37, WDR6, WEE1, WNK1, WNK3, WNT4, WWC1, WWP1, WWP2, XK, XKR4, XRCC5, XYLT1, YAF2, YBX3, YPEL3, YPEL4, YPEL5, YRDC, YTHDC1, YWHAE, ZBTB18, ZBTB38, ZBTB44, ZBTB47, ZBTB5, ZBTB6, ZBTB9, ZC3H10, ZC3H12C, ZCCHC3, ZDBF2, ZDHHC16, ZDHHC18, ZDHHC22, ZDHHC23, ZDHHC6, ZEB1, ZFAND3, ZFHX3, ZFP91, ZFPM2, ZHX2, ZIC2, ZIC3, ZIC4, ZIC5, ZKSCAN1, ZMIZ1, ZMYM2, ZMYM3, ZMYND11, ZNF217, ZNF248, ZNF25, ZNF281, ZNF286A, ZNF329, ZNF346, ZNF423, ZNF428, ZNF440, ZNF513, ZNF521, ZNF609, ZNF618, ZNF641, ZNF652, ZNF654, ZNF697, ZNF711, ZNF83, ZRANB1, ZSCAN29, ZSWIM5, ZXDB, ZYG11B
